Gene lists read by software from the paper's tables and supplementary files (Rummagene). Names were converted to human gene symbols, whatever the organism studied; row order is not kept.

Genes (1325): ZFP92 ITGAD CLRN1 ENG FKBP10 IAPP LHX9 CALHM6 MFAP3L SIGLEC7 SCN9A SH2B3 TCFL5 FAM167A LOX H2BC17 GRIN2B ATP6V0D2 CCDC74A ADGRE1 ADAP2 PPFIA4 SLC13A5 EGFLAM CACNA1I LAPTM5 MCEMP1 ALPK3 TMIGD3 IL12RB2 GBP5 PSG9 IGFBP3 P2RX7 GBGT1 PCDHGA4 P4HA3 LAMA1 KCNQ3 FOLR3 NFAM1 TAFA5 PREX1 GCM1 RNF182 PMEPA1 HS3ST5 KCNA7 TFR2 NRCAM SPIRE1 DPEP1 CHD5 ELFN1 ITGA4 RNASE2 SAA2 NLRC4 NID2 LRRC55 NOX1 STK31 GFPT2 APOC1 DHRS2 CCL20 COL8A1 FPR3 KRT17 TMEM130 CD53 TGIF2 TMEM132A PHLDA1 WIPF3 FN1 ADAMTS12 TRIM6 COL5A2 CXCL10 ZNF578 CHSY3 COL15A1 PRRX2 CACNG4 GARIN1B CREG2 VWDE SUCNR1 FCGR3B ARMC3 ITGAM LRRC25 GRM5 DNAH14 EDNRA GPR137C HK3 FPR1 KCNS1 IL31RA ERP27 BRCA2 CHRNA1 DDIAS CACNG8 AUNIP FUT7 GLRB SERPINA3 HSPA6 RIMKLB NME8 SLC1A3 IL19 BOLL QSER1 CSF2 RUMY2 PLEKHG4 PATE3 TREML2 PTGS2 HTRA3 ADAMTSL2 POU3F1 C5orf46 COL11A1 PHACTR1 SIAH3 FST XCL2 ECEL1 CD177 CCL7 S100A4 GABRA3 PYHIN1 CAVIN4 GABRD UBE2C CCL8 AFP ZSCAN10 FOXS1 STRA6 BASP1 ESM1 CT55 HTRA1 TGFBI SMIM23 F2RL2 PFDN4 OSCAR TREM1 EOMES CD8A SAGE1 IL1A XRCC2 CTSL L1CAM ALB TDRD6 APOE HAVCR2 MAT1A MARCOL CTSK TIGIT DLX2 CPT1C FSCN1 MACROD2 KIRREL1 DNAH17 DGKI CCDC102B KCNE5 DUSP15 CLCN4 ADGRG3 BEX2 STXBP1 RGS1 MME CD300A SMIM45 TOP2A MMP10 NID1 CD1B ST8SIA2 GPR19 CBLIF F2R SYT1 ERVMER34-1 TRPC4 CLPSL2 LOC400499 HS3ST3B1 QPCT CLDN9 DIO2 MYBL2 KLRC2 LGR5 LGSN TH POU5F1B GABRG2 SPP1 GJB7 MAEL TFEC ADA2 PTPRU SERPINE2 MFAP2 SCN2A ANLN FGF19 HCAR3 C5orf58 TNFSF14 CRISPLD1 FRZB SLC11A1 IL13RA2 GSDMA DNM1 CCR8 TG ACTL8 SLC39A10 GGT5 CACNA1E AJAP1 CD86 ERC2 SLC35D3 ANGPT2 BCL2A1 LGALS2 C5AR2 PCDHGA1 H4C11 HHEX MTBP CTCFL CASS4 KNG1 ARHGAP23 ZPLD1 PLXNC1 VGLL1 SPINT4 MED12L WT1 IFNG HRH4 SCRN1 GPR83 MYBPHL TPX2 KREMEN2 TRIM71 IKBIP LIN28B IL1B CLEC6A CACNG6 PPEF1 HOXD1 FOXB1 ACOXL AURKA AIM2 GPC3 C9 GRM3 CD3G C5orf34 COL1A1 TCP11 PI3 STARD3 GBP4 TNNT1 IQCM ST8SIA5 EGFL6 CFAP74 LPO PTHLH SELE NCF2 CPB2 CKAP2L DLX4 TLR7 P2RY6 HAL SPHK1 PTPRC LRFN1 LAG3 AGT COL5A3 FOXP3 CHST13 GUCY1A2 MMP7 UCN2 BCAT1 LIPN SPATA16 MS4A4A GABBR2 CD200R1 FRMD5 DRD2 OR7C1 KLHL5 SKA3 SIRPA CLVS1 NLRP3 TBATA UPK3A SCHIP1 CYP2B6 COL4A2 BCL2L11 LDHB POTEE CAMKV CKS1B HS3ST3A1 PF4V1 SPOCK1 RUMY1 XCL1 IL20 CST1 AJUBA TCF24 COL13A1 DKK1 MYO1F IL23A MMP13 TREM2 ASAP1 EBF2 DRC11 FCGR1A OLFML2B PCDH12 FOXL2NB VCAM1 GAD1 EFNA3 SAMSN1 FAP FLT1 AOAH TLR8 DYSF CCDC74B CD48 SLC22A16 IL4I1 DDN NPTX2 ROS1 GJA1 RGS19 ANOS1 PLA2G7 RDH8 C1R RAD51AP1 SLC6A1 FNDC7 SERPINA5 COL6A3 ASPNAT CDH11 PSG6 STAT1 CEACAM3 SRGN RHBDL3 CYBB FMNL3 TRIM72 ITK CDC6 S100A7A LDLRAD3 SLC35F4 PGF LUM MIEN1 GJC1 KCNK13 PPT1 SMTNL1 RUNX2 SERPINH1 NCF1 APCDD1 APOBEC3A CTSB SLC22A3 SH2D5 MMP9 PROX1 SUSD3 CCR4 TMEM200A SALL4 FPR2 ITIH2 IGFL4 CAV3 LPL CDYL2 MSR1 KRT80 RASGRF1 CD300H CYP27C1 IL24 ZNF114 KLF12 PLAG1 STX1B PKD2L1 IGFN1 NT5DC4 FOLH1 FJX1 ADAMTS4 PLA1A GZMH ZBTB10 VASH1 SLC37A2 SPTBN5 RAB31 TYROBP ADAM32 RASSF2 C3AR1 SP8 SLCO1B1 RBP4 SNTB1 PDGFRB PATE2 CCDC194 LCN2 AXL SFRP4 SMCO2 NUDCD1 UNC13A MMP8 SULF1 MATN3 NOTCH3 CD38 NETO2 COL7A1 KRT81 ERV3-1 REG1A ULBP2 AVPR1A ADAM12 ARL4C SULT1C4 DNAJC6 CETP CTHRC1 IL26 ERVV-2 PYGL CILP2 THY1 CFAP221 FSTL3 PNPLA1 ERICH3 CDH2 PAEP NPFFR1 MELTF DOK6 CXCL8 GPR155 LOC124904411 SPARC TMSB15A PNMA6A MYADML2 CIP2A SEMA3A SLITRK5 FAM237B TAGAP PLEK DCLK3 RAD21L1 ZNF695 MYLK2 CR1L PNMA5 ISM2 CCL2 SNX10 PDPN F7 DUSP9 ESRRB IL37 STAC PLXDC1 FHL3 KCNV1 LBP RGCC MCM8 TESMIN CSF1R C19orf81 CD180 PTPRO PLA2G4C CECR2 PPBP DMBX1 TMEM170B ENPEP PI15 OVCH2 IL22RA2 GRM4 SPRED3 C1QC MYH4 RAD54B CCL22 ITGAX SLC12A3 SPINK6 GZMB XKRX SLC38A5 PRRX1 HECW2 TNC PALD1 CHST4 IL12B HEYL GLT1D1 CREB5 GREB1L LYPD1 UCHL1 SIX2 COMP FCRLB RASSF8 SERPINA4 ST3GAL1 GUCY1B1 NTSR1 MS4A7 FNDC1 OR2B11 KCNG3 HAP1 WNT7B CD40 PCDHGA6 WNT5A LCP2 HRH2 LY96 CLEC7A SYNDIG1 MOV10L1 IGFBP1 CCDC169 PLAU SMOC1 S100Z IL11 PMCH COL5A1 TNFAIP3 XIRP1 ERVV-1 MS4A6A PCDHGB5 CCDC175 CEACAM8 CXCL6 MAGEA8 H4C12 RIPOR2 ADGRE3 ASB18 BFSP2 PATE4 ACKR3 ANKRD45 TNIP3 ALOX15B RAB39A SMKR1 HAPLN3 EPHA3 CD3E MUC16 MAGEA4 PAQR5 CD70 SH2D1B CNGB1 TRAT1 EFCAB8 FADS1 MEX3A SHC4 DKK2 CRABP1 GAS1 TRIB3 DCDC1 DNER ADAMTS16 TMEM71 PCDHGB1 NOX4 CFAP161 CXCL9 UNC13C CXCL1 CD2 APLP1 ILDR2 XG WIPF1 PALM2AKAP2 MMP12 PCDHGA5 DKK3 PDE6G EEF1A2 AFAP1L1 TNFSF11 PON3 GHRHR DSPP DIO3 FOXC2 GLIPR1 CHL1 KCNT1 CLDN6 CBY2 GJC3 TMEM52B EIF5A2 SLAMF6 DUSP14 CCL26 AQP9 ZNF730 LBH TNFSF8 VN1R1 ISLR APLN KCNK9 FIBCD1 KRTAP4-1 LOXHD1 PRR19 APELA TTK GALNT13 GPR4 PHACTR3 FIRRM PIK3R5 SIRPB1 GUCY2D CCNA1 STEAP1B SLAMF8 PCDHGB4 WDR87 MMP16 ART5 CPLX2 ADORA3 LEMD1 RAMP1 ADAMTS14 RASGEF1A NXPH4 SLC30A2 CALB1 FAM133A ZNF93 GATA3 RARRES1 APOH ANKRD34B SNAI1 DNAI7 KLHDC7B COL9A3 FGR INSYN2B GPR65 COL3A1 NRIP3 ADGRF4 CNIH3 POTEH MARCO C1QA PEG10 MYH2 C4BPA PCOLCE TRHR ALPP ELOVL5 CHI3L1 ITIH1 PATE1 SDK2 GPX7 ACAN APOA2 LIN7A MEFV RBL1 TEX101 TGFB2 CDH8 OXT ADGRV1 PDE3A ASB4 MRC1 SFTPA2 KIF1A FCGR2A TMEM45A SIRPB2 MAP3K15 PVALEF COL4A1 CLEC4D TM4SF19 RPE65 MMP20 BLM OLR1 SOX11 BATF3 OGDHL AMDHD1 PILRA GPR143 TUBB3 SGIP1 HTR3A HOXC12 PLEKHF1 ABCC2 FGA C1GALT1C1L FADS2 RENBP PCDHB3 TNFSF4 HEPHL1 RUMY3 GPNMB SIRPG DTL COL9A1 DMP1 TNNI3 ASPN TNFAIP6 SELL CHN1 ARHGAP22 PGBD5 TREML4 WFDC10B ASGR2 CD83 HS6ST2 ANKRD18B ASGR1 POU6F2 IFITM2 RIPPLY3 MAGEA9B SAA1 SAMD3 TMEM158 RUBCNL PDE4B CD14 IBSP SLCO1C1 IGF2BP1 CPA6 HOXD9 GAL ENPP5 GRB7 RGS18 ANKRD1 PCDH17 ADAMDEC1 FMNL1 IFIT1B MAGEA11 IRS2 COLEC10 B4GALNT1 ADARB2 ANKRD33 TKTL1 LGI2 LAIR1 WNT2 SERPINB9 CCNE1 NRSN2 KLK10 CNTN5 KIFC3 IFITM1 HLX SOHLH1 CHST15 RDX THSD7B BMP8A PROK2 SYN3 SAA2-SAA4 HTRA4 MGP TDRD9 IL17A IDO2 FCN3 CD300C SLC12A1 IL2RA GNLY CCN4 LY86 ANKRD55 SPTA1 ULBP1 TMEM145 CCDC73 LRP2 KCNIP1 COL10A1 OR56A1 DNAJC5B GLIS2 LAMP3 PCDHB6 CXCL11 SCML2 CD8B HTR2C SLC7A5 PANX2 SCAMP5 ARL11 CCR1 MYBL1 HES7 CPVL MPP4 GPR85 ELFN2 CCR5 PLXDC2 RGSL1 ALOX5AP REG1B GLDC FRMPD1 NIPAL4 LAYN TEAD4 FYB1 FAM43B NCF4 RNASE6 KCNJ8 NEURL3 GRPR INHBA HS3ST2 HMGA2 ADGRE2 GPR84 GMFG SLC22A9 FFAR2 WFDC13 IFITM3 MMP25 TEX14 KLRK1 CBARP OR9A4 CDCA5 MCF2 NTNG2 MARK1 CFAP61 SIX4 PRELID3A DSCC1 SH2D1A CBX2 PCDHB5 CDH13 PTGFR ARHGEF4 DYRK3 MMP2 MINAR1 KCTD16 COL22A1 SLC22A31 SOCS1 PTPRN SIGLEC9 LRP8 PDGFB FAM178B PFN2 CDK6 NTM LIPC HSPH1 KCND2 CHST1 TNN GNGT1 MMP3 ENOX1 CP FABP3 OSMR S100A3 RHEBL1 ALPL LAT2 NUP210 SNAP25 TNNC2 SH3TC2 TNFRSF4 CRTAM PROCR NRXN2 CSAG1 IL6 CNTNAP5 KIAA1755 ALOXE3 MMP17 CD163 SGCE FCRL6 EBI3 CLEC4E LIX1 MNDA RFC3 GOLGA7B IL21R FBXO39 SOAT2 CFAP47 FMO1 CSE1L ZFP42 GBX2 VNN2 CALCR MAGEL2 LRTM3 C19orf84 LTBP2 ZNF736 PCBP3 NYAP2 NUF2 GSDME HSF2BP C1QB BGN PHOSPHO1 RUMY4 RAB33A TNFRSF9 RELT ETV4 STMN3 KIRREL2 GJA3 CXCR2 COL12A1 NNMT SIGLEC14 P2RY13 ZNF469 MXRA5 FGB G0S2 PDCD1LG2 GGH CATSPER1 SPI1 FTCDNL1 IL10 HOXD10 SLCO1A2 SYT14 HECW1 PCDHB16 PCDHGB2 SLA NFE2 STAT4 GPR141 ICOS ERFE SLC2A3 CD28 FAM171B S100A7 GP5 MAFB THEMIS2 POPDC3 BICC1 PALS2 FANCB CSF3 HAS2 ADAMTS18 CLGN CALCA DOK5 FCGR3A ALDH1L2 KMO PLAAT5 ACOD1 PCDHB8 SYCP2L QPRT FCER1G HOMER3 CPXM1 KCNAB2 CYTH4 CLEC12A TNFRSF12A OSM ISM1 IL21 CLEC5A COL4A4 IGF2 TAF7L WFDC3 HMSD OXTR P2RX3 ZNF474 FGF12 MAGEA10 ZNF257 CXCR1 ORAI2 PLPP4 FSTL1 PTGIR ELOVL2 SDS LZTS1 TGFB1 ITGA11 CCR7 IL1RAP POTEF HCK CIMAP3 ZNF813 ITPRIPL1 WNT10A JAK3 TTLL9 KCNG1 SLCO3A1 SELPLG CSF3R DOC2B HCAR1 KLRC3 TLR2 TPBGL SEMA7A STX11 WNT11 CEBPB MYH1 BPI TYMP GRM8 CTLA4 CD1D PTCRA LGALS1 ATAD2 LCP1 SLC16A10 NEMP1 HOMER1 ATP11A BIRC3 RAB39B CYP24A1 TNFRSF11B NR5A1 TGM2 GXYLT2 ARID3A KIAA1549L NTRK2 ADRA1B TPH2 RASGRP3 ZC3H12C ALPG ADGRF5 CD300LF GRP IFI30 GPR55 BIRC7 CST4 SERPINE1 ICAM1 OPRK1 OPRL1 VCAN CD4 ABHD12B AMIGO2 P2RX5 IGF2BP3 LCK MYH8 F2RL3 CYSLTR2 LOXL2 SHISA2 FZD2 SIGLEC10 DNMT3B C3 C5AR1 ST8SIA4 KLK14 RAPGEF4 NKAIN4 UNC93A FCHSD2 FAM89A CPZ LOC122539214 ALPK2 PLAT ABCA12 ADAMTS2 SAA4 INHBB LHX2 ADAMTS20 TRDN EYA4 ABCC4 AFF2 PRAM1 IGFBP7 HSD11B1 UBE2E2 APOLD1 ANTXR1 STC1 ITGBL1 CYP26B1 GPR176 TDRD1 OR2AT4 COL1A2 PXDN ADPRH SMC1B CLEC4A CST2 GPR174 DEFA3 CD300E GPR3 CCR3 SKAP1 PCED1B NPHS1 CHST11 CD80 SLAMF9 NT5C3B LRRC15 STC2 FGL1 ADAMTS5 MMP1 ZNF385A LVRN OLFM2 NLRP12 ALOX15 CD300LB DCSTAMP ACTBL2 FAM171A2 UBE2T LILRB3 INHA ROBO2 CCDC83 LIPJ ZNF475 MESP2 ADAMTS3 KLK6 TMEM26 IZUMO2 RNF175 PNLDC1 IL7R CR1 EGF RIMS2 THBS4 IL2RB POU3F2 FAM234B IFI44L L1TD1 ITGB2 OR52K1 DRP2 GPR156 PTGES HOXC13 LEF1 KCNJ2 MYO3B FBXO2 GLRA2 CXCL5 RFX8 CHIT1 DAW1 OTOF CD109 COCH KLRD1 MYO16 RASL10B MS4A14 LRRC8C SYNGR3 TCHH CD274 NFE2L3 GPR171 CD84 GRIK1 IDO1 NALCN VSIG4
Column: elife-80840-supp8.xlsx-OAC_DEGs-Unnamed_0
Caption: datasets to identify genes preferentially expressed in OAC or Barrett’s and performed GO-term analysis (**Supplementary file 8**)  Genes upregulated in OAC

Genes (1323): BCL2L11 PTPRC MELTF KREMEN2 NT5DC4 CCN4 CD80 OR7C1 CRISPLD1 TH GPR155 DRD2 CHSY3 PTGS2 KCNIP1 CRTAM RAB33A RUMY2 DRC11 ASGR1 SH2D5 FAM43B AVPR1A LIPJ HECW2 SLCO1B1 GP5 SLC38A5 GRM4 CFAP161 PLEKHF1 ACOD1 COL9A3 PCED1B PCDHGB5 PILRA PDE6G PLXDC1 BLM F2RL3 VCAN ABHD12B REG1B EGFLAM ADAMTS5 CKS1B ST8SIA5 CXCL5 FZD2 HTRA1 ADGRE1 TNFAIP3 TEX14 IFITM2 GATA3 CTSB KRTAP4-1 ASB4 RAD51AP1 P2RX5 PDGFB TREM1 LDLRAD3 ULBP2 MED12L SAA2-SAA4 MACROD2 ADAMTS18 SMTNL1 NFAM1 GRP IL12B CHL1 EBI3 PHLDA1 STMN3 ICAM1 CCR7 KLK14 IL6 TGFB2 SH3TC2 CCDC83 QSER1 CD28 ZC3H12C KCNS1 VCAM1 GRIK1 SAA4 KLRC4-KLRK1 ZPLD1 GJB7 SIGLEC5 MS4A14 P4HA3 SPOCK1 MAEL CHST13 DLX2 ANOS1 WDR87 LIN7A TRIB3 REG1A PANX2 HMGA2 CILP2 ITGAX RAB39A XKRX HECW1 LGI2 CD300E PVALEF LPO LIPN ADAMTSL2 FBXO2 FAP MS4A6A STX11 ST3GAL1 ASB18 GPNMB KLHL5 SIGLEC7 RAB39B POTEH MYO16 AFAP1L1 PDCD1LG2 SELPLG CETP ATAD2 KIAA1549L FCER1G FIRRM MCF2 ADAMTS12 LAIR1 BIRC7 C1QB VSIG4 HSD11B1 APOC1 DAW1 FGA ADAMDEC1 TBATA MMP25 TCF24 PHOSPHO1 PCDHGA6 PCDHGB2 TTLL9 POTEE SPTBN5 SIRPB1 CD86 FCRL6 SLCO1C1 CCR1 CTLA4 HHEX IKBIP POU3F1 FMNL3 SH2D1A SMIM23 CCDC73 S100Z XG SYT14 CYP24A1 PLPP4 CST4 CCL2 TYMP STXBP1 CACNG6 KLHDC7B RAD54B RASGRF1 FCGR3A SGCE APELA DUSP15 ITGA11 CD1B NPFFR1 LRFN1 CPB2 STK31 CBX2 NIPAL4 IBSP FUT7 PLEKHG4 CD274 MAGEA11 SLC39A10 LPL MMP17 LRTM3 SLC13A5 L1TD1 CDCA5 IL13RA2 ADGRF5 CSF3 GPR4 IGF2BP1 CXCL10 SOD2 IL1RAP GRB7 TMIGD3 ITGB2 OR52K1 EOMES GJC1 OLFML2B STAC AIM2 FOLH1 GSDME NCF2 DNAJC5B SERPINE1 TMEM132A OSMR TMEM130 CALHM6 MSR1 FMO1 APLN COL11A1 RUMY4 COL1A1 WNT2 RENBP ENG CYSLTR2 ADAMTS16 ROBO2 RGS1 PCDHB5 COL9A1 EFNA3 KNG1 TRAT1 CD109 ROS1 KLK6 LRRC25 ERP27 ZSCAN10 CACNG8 SYCP2L TGFBI RASSF8 MCM8 SIRPA OTOF ALPL COL4A1 ISM2 POPDC3 CCL22 RELT SYN3 GPR84 ANKRD33 L1CAM PCDHB3 IFITM1 PREX1 C19orf84 SCHIP1 PNPLA1 SULT1C4 ALOX5AP PI3 BASP1 SERPINA5 GGH SDS PRAM1 LAT2 ANKRD1 SCAMP5 LGSN ACKR3 DOK6 TEX101 MAGEA10 APOBEC3A PLXDC2 SNX10 HLX KIRREL2 ITK NXPH4 BCAT1 CSF1R GUCY1A2 SH2B3 HSF2BP DYRK3 MEX3A ALB MAGEA4 KCNAB2 ADPRH ADAMTS3 PIK3R5 PDE3A VN1R1 LRP2 HRH2 FAM178B TFEC SELL DIO3 CACNA1E IL22RA2 LHX2 LBP CYP26B1 OPRL1 UNC93A SH2D1B GABRD LCK FAM133A KCNG1 GAD1 ALPP PTGIR FRMD5 ARHGAP22 CHIT1 CFAP61 IGFBP3 RBP4 NCF4 GZMB TDRD9 IFI44L PLAU PGBD5 DNER CLEC4E HAVCR2 ENPEP WFDC3 MME MMP1 COMP MAT1A GPR156 CCDC102B ITGA4 ADAM12 CAV3 LYPD1 ICOS FRMPD1 SIRPB2 SLC22A9 FABP3 S100A7 IGFL4 CATSPER1 TGFB1 RARRES1 CFAP221 TDRD6 KLK10 ZNF469 C5orf34 TNFSF11 THSD7B C4BPA C1QA PGF JAK3 AJUBA WIPF3 HTR3A FKBP10 ACOXL PPFIA4 QPRT ADGRE2 SOX11 GRIN2B CBY2 CDH2 ELFN2 LRP8 CNTNAP5 SPIRE1 MYH4 GABRG2 HS3ST5 HAL FCHSD2 CDYL2 HOXD9 HTR2C ZNF257 MIEN1 ELOVL2 SEMA3A IFIT1B TREML2 PLA1A UNC13A TRDN CNGB1 CLVS1 RHEBL1 SHISA2 IFITM3 ORAI2 NUDCD1 C1R RASL10B FGF19 NLRP3 TMEM158 GABRA3 ELOVL5 PLAT PAEP SPI1 SLC35D3 STAT4 MAGEL2 GPR141 HEYL FFAR2 CPT1C TTK ARL4AP5 GRM3 SHC4 CP SYT1 IL24 PATE4 ARHGEF4 HS3ST3B1 PCDHGB4 PDPN NFE2 ACAN PLXNC1 KRT80 DSPP FANCB STC1 NTNG2 ZNF114 OVCH2 NFE2L3 LOXL2 KIAA1755 PFN2 SIGLEC14 MS4A7 LAG3 SCN2A FGB SP8 CLEC4D TGM2 RASGEF1A STC2 DCSTAMP CCL8 CAVIN4 EEF1A2 NPTX2 NKAIN4 RIPPLY3 SMKR1 CCDC74B PROCR EPHA3 PSG9 HTRA4 CCNA1 AOAH CPLX2 KLRD1 CHST11 LUM GJC3 GUCY1B1 VNN2 IL37 ARL11 NEURL3 TPH2 NUP210 BICC1 MEFV LIPC SELE ASAP1 MYH1 ITGAM OLR1 PDGFRB FADS2 LAPTM5 BMP8A TPX2 SIGLEC9 CTSL BATF3 GSDMA TMEM200A ESM1 APCDD1 GZMH LBH DSCC1 HOXC12 SOAT2 COL8A1 RGCC CR1L GPC3 AXL XRCC2 MAP3K15 PMEPA1 STEAP1B CNTN5 LY86 SLAMF6 TNN ANTXR1 ARMC3 DNAJC6 ST8SIA4 TCFL5 OR9A4 ALDH1L2 MYBL1 FBXO39 SAA1 HTRA3 ZNF385A RDX CPVL MRC1 NETO2 ADAMTS2 ITPRIPL1 CSF3R CIP2A KIF1A H2BC17 CXCL8 CXCR1 GHRHR KCNV1 GPX7 ALPK3 CCR3 SKAP1 MNDA HES7 DUSP9 MTBP EGF CBARP COL5A3 CKAP2L MMP8 MINAR1 APOLD1 ART5 CXCR2 DCLK3 CALCA IAPP SIGLEC10 DTL MFAP2 COL1A2 COL6A3 IL12RB2 FGL1 TRPC4 RDH8 DCDC1 ENOX1 ANKRD55 C1QC ANLN LVRN GPR143 FCGR2A HEPHL1 SPINT4 ETV4 TFR2 BIRC3 IFNG CEACAM8 COCH NOX1 ERICH3 CD53 DRP2 IZUMO2 CD177 PLAG1 PHACTR3 ADGRE3 ASGR2 TNFSF14 P2RY6 CHST15 PROK2 SMIM45 CD300LF SNAP25 SPTA1 AURKA GLDC GBP4 SLC2A3 RIMKLB SNAI1 TGIF2 IGF2 CYP2B6 FMNL1 IL2RA CD300A SALL4 CCL26 SERPINE2 FCGR3B SLC6A1 CD300C MUC16 RFX8 FCN3 LTBP2 ADGRG3 CRABP1 GLIPR1 RGS19 GPR19 DPEP1 ULBP1 DMP1 TRIM72 GPR65 HAP1 NEMP1 NRXN2 COL15A1 TMEM45A IL1A ALOX15 SCRN1 ERV3-1 KCNA7 KCNJ8 FOXL2NB SLC7A5 PCDHGB1 GLT1D1 KLRK1 ERVV-2 PTPRO DKK3 CALCR NYAP2 TNFRSF12A INHBB SERPINB9 MYH8 IL21 ADAMTS20 MARCO SFTPA2 DNAI7 SLC12A3 BFSP2 FSTL3 RASGRP3 TRIM71 ABCC2 PYGL RUMY1 DIO2 ITGAD SCML2 CD48 ABCA12 ITIH2 C5AR1 SAMD3 EFCAB8 SGIP1 IGFN1 FOXB1 IFI30 NUF2 SLC1A3 TMSB15A IL19 IL20 PEG10 HCAR3 IL26 COL22A1 OXTR HRH4 OGDHL ADAMTS4 RAB31 C1GALT1C1L POTEF ADA2 CR1 ATP6V0D2 ERFE CLEC7A SMCO2 NLRC4 SKA3 CLDN9 ELFN1 TLR2 HK3 DOK5 DOC2B NTSR1 OSM NTRK2 CLEC6A HOXD10 LAMP3 ANKRD34B FNDC1 RIMS2 FCRLB SPP1 C3AR1 SPARC SPRED3 GPR137C GFPT2 MYO3B ALPG ACTL8 NRCAM UBE2C COL5A2 H4C11 ADRA1B ZNF117 CTCFL FAM171A2 TNFAIP6 PTGFR RIPOR2 PAQR5 SCN9A TOP2A CST2 HOXC13 LCP2 SERPINA4 SLCO3A1 LCP1 WNT7B OR2B11 DEFA3 RGS18 EDNRA DKK2 SLC11A1 MS4A4A LAMA1 RFC3 UNC13C STARD3 NOTCH3 EBF2 DNAH14 WNT11 BOLL ALOXE3 FN1 GNGT1 AFF2 KRT81 CFAP74 DDIAS RNASE2 KCNQ3 CYP27C1 NNMT CSAG1 C19orf81 NID2 GRPR TMEM52B ZNF813 IL7R ADGRF4 PLAAT5 GALNT13 SLC30A2 PDE4B INHA SRGN ZNF474 PPBP PNMA5 ANGPT2 LRRC55 APOE CXCL6 TNFRSF4 KIRREL1 CD300LB NLRP12 MCEMP1 DUSP14 PTGES CXCL11 FAM167A PTPRU TMEM170B C5AR2 MMP16 GPR83 OR2AT4 ST8SIA2 CST1 CEACAM3 ECEL1 SDK2 FRZB LEF1 P2RX7 RNF182 AFP CD163 FIBCD1 CD14 KIFC3 FPR1 HOMER3 PPEF1 GCM1 DMBX1 MMP10 RUBCNL PCBP3 CCNE1 P2RX3 DKK1 FJX1 SERPINH1 RHBDL3 TKTL1 KLRC2 TAFA5 KCNE5 APOA2 KRT17 PALM2AKAP2 SIX2 WNT10A PON3 ESRRB KMO TREML4 PHACTR1 GREB1L CXCL1 COL4A2 CTSK IGFBP7 ERVV-1 GNLY GBGT1 CLEC5A ZBTB10 MARCOL WFDC10B LZTS1 SLC16A10 TCP11 CSE1L P2RY13 PYHIN1 TPBGL CDC6 CCDC74A LEMD1 HMSD SPHK1 CHI3L1 PCOLCE TLR7 SIX4 APLP1 S100A4 ASPNAT XIRP1 FCGR1A MXRA5 NT5C3B CCDC169 CREG2 SLAMF9 ZNF730 TNFRSF11B CYBB SYNGR3 IL17A CPZ BRCA2 VGLL1 CSF2 THEMIS2 BGN CLGN PCDHGA4 SLC37A2 CACNG4 GPR85 CT55 FTCDNL1 HOXD1 SPINK6 LGALS2 LY96 SFRP4 ARID3A CPXM1 IGFBP1 MMP3 CHST4 IL21R HAS2 GARIN1B CDH11 CD2 SLA GPR174 CHN1 TMEM26 AJAP1 CD84 SOHLH1 TAGAP PCDHGA5 TNFSF8 CCR5 EGFL6 GUCY2D ZNF93 BCL2A1 MAGEA8 PPT1 GLRA2 ATP11A SLCO1A2 SNTB1 RUMY3 ITGBL1 ZNF578 G0S2 NID1 GAS1 WIPF1 PROX1 CD8B TNNC2 COL7A1 RGSL1 IQCM TRIM6 CCL20 PCDH12 SLC35F4 QPCT KCTD16 RBL1 IGF2BP3 SMC1B DYSF KLRC3 CNIH3 NPHS1 EYA4 IL11 FPR3 POU3F2 ENPP5 FAM171B ILDR2 EIF5A2 CDK6 ITIH1 WT1 LDHB SAA2 ERC2 CACNA1I ADGRV1 SUCNR1 B4GALNT1 C5orf58 IL4I1 CD8A FYB1 CD4 UBE2T FOXC2 MMP12 C3 CCDC175 ARHGAP23 MAGEA9B CD180 CD1D ADARB2 PATE3 MMP13 INSYN2B CD83 DNM1 LOXHD1 DLX4 PCDHB8 CLCN4 CLRN1 H4C12 HSPA6 ISM1 TG AGT AMDHD1 TNFSF4 KCND2 F2RL2 TNFRSF9 PRR19 HCK FGF12 WNT5A DNMT3B HAPLN3 PRRX2 GRM8 ZNF736 NRIP3 STAT1 FADS1 CECR2 DNAH17 CASS4 CD200R1 LAYN NTM PTCRA FAM89A FPR2 CDH13 MYBL2 XCL2 GGT5 C5orf46 ACTBL2 ISLR OSCAR CD3E LRRC8C CCL7 COL13A1 ANKRD18B GPR176 PNLDC1 PI15 MATN3 IDO1 ZFP92 MYADML2 THY1 FGR MAFB GAL LILRB3 IL23A FNDC7 GRM5 MMP9 TUBB3 PLA2G7 UCHL1 PCDH17 WFDC13 ABCC4 F7 TRHR DHRS2 ADAM32 CEBPB PKD2L1 MPP4 CXCL9 PTPRN FOXP3 RNF175 LHX9 TNC FAM237B IL1B SYNDIG1 THBS4 MYLK2 GPR171 CPA6 MOV10L1 MGP CLPSL2 SAMSN1 ALOX15B SLC22A3 FSCN1 CAMKV VWDE SLAMF8 PXDN HOMER1 CCR8 PF4V1 CD40 TLR8 STX1B CD3G IL10 TESMIN CIMAP3 HS3ST3A1 PLA2G4C FHL3 FLT1 CDH8 GJA3 SLITRK5 TCHH PRELID3A CLEC4A LGALS1 KCNK13 COLEC10 UPK3A MYO1F F2R XCL1 ZNF695 PNMA6A FOXS1 PCDHGA1 SLC22A31 CD70 COL3A1 FST ZFP42 PLEK RPE65 SIAH3 POU6F2 HS6ST2 CD38 SAGE1 SOCS1 LIX1 VASH1 FSTL1 STRA6 TREM2 ALPK2 DGKI GLRB PALD1 NALCN CLEC12A CHST1 TNNT1 KLF12 INHBA C9 MMP2 GXYLT2 BPI UCN2 IL2RB SPATA16 SERPINA3 TNNI3 SIRPG GMFG RASSF2 ASPN CTHRC1 IL31RA GOLGA7B MMP7 RAMP1 MARK1 APOH PRRX1 ERVMER34-1 GABBR2 RAD21L1 ADAP2 PATE1 PTHLH FOLR3 TIGIT CREB5 GLIS2 CHD5 FAM234B MMP20 S100A7A CCDC194 NCF1 AUNIP AMIGO2 COL12A1 IRS2 IDO2 PCDHB16 TMEM71 SULF1 CALB1 OPRK1 TEAD4 TM4SF19 SLC12A1 TNIP3 PSG6 RAPGEF4 GJA1 LIN28B HS3ST2 COL5A1 NME8 MYBPHL UBE2E2 HCAR1 KCNG3 KCNT1 CYTH4 MESP2 GBX2 OR56A1 PCDHB6 GPR3 OXT CCR4 TAF7L SUSD3 CLDN6 RNASE6 POU5F1B RUNX2 AQP9 ADORA3 PMCH TDRD1 ARL4C NRSN2 TYROBP SLC22A16 LRRC15 PFDN4 NR5A1 CHRNA1 BEX2 NOX4 SMOC1 GBP5 ADAMTS14 KCNJ2 COL4A4 DDN ANKRD45 TMEM145 KCNK9 CFAP47 LOX S100A3 MYH2 LGR5 HSPH1 PATE2 GPR55 LCN2 OLFM2 MFAP3L COL10A1 SEMA7A
Column: elife-80840-supp8.xlsx-OAC_DEGs-Gene_name
Caption: datasets to identify genes preferentially expressed in OAC or Barrett’s and performed GO-term analysis (**Supplementary file 8**)  Genes upregulated in OAC

Paper: PMC9998086 (part 2 of 2)
